Paper: PMC10753500
Gene lists read by software from the paper's tables and supplementary files (Rummagene). Names were converted to human gene symbols, whatever the organism studied; row order is not kept.

Column: joces-136-261454-TableS3.xlsx-Sheet1-WT_GLUT4-APEX2_proximal_proteome_in_PF739_stimulated_SKM_cells_contrasted_to_unstimulated_cells_Analyses_of_6_independent_experiments
Caption: Click here for additional data file
Genes (173): NENF ABI1 CHRNA1 ATP2B1 PPFIBP1 CD81 AFDN GIT2 AHNAK CAMK2G ARPP21 SGCD TXNRD1 STAU1 FERMT2 RCN1 BCAT1 DBN1 DCAF7 CNN3 LIMA1 NAV3 DNMBP ARHGEF10L YES1 DST AKAP12 PCDH7 LASP1 TNS2 ITGA3 GCN1 SCAMP1 EHBP1 GLRX3 EPG5 SPTLC2 WASF2 NFAT5 TENM3 ITCH DYSF LMO7 LPP VBP1 BRK1 SQSTM1 SYNPO2 RALA ANTXR2 YWHAZ AP3B1 PTPN12 ATXN10 TMCC3 UBE2O RANBP2 SPTBN1 SNAP23 MYL6 DYNC1H1 TNS3 VASP PRKDC SYAP1 IFIT5 ERBIN RTN3 ACBD5 DAG1 CTNND1 TFG CDC42BPB MYOF PARP4 TRAF5 TNS1 PPP6R3 CTTN CAND1 MARS1 ACTN4 PPP2R3A FADS1 EZR ARHGEF6 EDC4 CALU OSBPL10 DSTN STARD13 SNTB1 PRAG1 TJP2 IPO5 RAB6A CALD1 TAOK2 LDLR TANC1 B2M SLC33A1 SLC12A2 TAGLN2 FLNA EXOC7 SLC4A7 MACF1 ARHGAP39 ITGB1 TACC1 BAIAP2 REPS1 ERBB2 SORBS2 SPTAN1 TBCD PALM2AKAP2 EPS8 SNAP29 PPP1R18 PMM2 LARS1 PVR IQGAP1 ROCK2 HSPA12A HIP1 CAPZA1 KANK1 SCRIB HSPA5 CTNNB1 RFTN1 TPCN1 ZW10 MARCKS UTRN EXOC3 MAP4 AHNAK2 PLEKHM2 KPNB1 TAGLN TLN1 REEP1 KANK2 IKBKG PICALM CTNNA1 CTTNBP2NL ASAP3 DOCK11 FMN1 STK10 ITGB5 RAPH1 G3BP2 LARP4 MYO10 RNF214 VAMP5 FYN STX12 UBE3C HSPA8 SEC16A PTK2 FKBP4 RAI14 KIDINS220 FADS2 ROCK1

Column: joces-136-261454-TableS3.xlsx-Sheet1-Unnamed_10
Caption: Click here for additional data file
Genes (524): OPTN TBC1D23 STX7 MYH8 PDLIM3 SYNRG CLTA CAMK2D PLEKHA6 WDR44 CCS PSMD9 BCR INPPL1 MAVS CACNA1S PEF1 ANXA6 ARFGAP2 HERC2 IPO8 FILIP1 ABCD3 PCBP1 RUFY1 GIGYF2 USP9X HMGCR DNAJC13 STIM1 ATP7A VPS26B TPPP3 CLTB RARS1 IMPDH2 VEZT C1orf198 SH2B2 CAP2 OCIAD1 KIF1B SNX1 TXLNB ARHGEF10 SEC24C MSI2 ACOT11 ITGA6 UNC45A GAPVD1 EPS15 NRAP STING1 CCDC186 TSG101 CCDC6 RABGEF1 SKIC3 FBXO30 CAMK2B ANK2 ITSN1 MON2 SLC35F6 AKAP1 CLINT1 MYPN GRAMD2B APBB2 MAP1B RELA GOPC PEX14 MAPRE3 EXOC4 MAPRE1 AMPD2 SMPX RELCH DMD RUFY3 ANXA11 CIAPIN1 LSM12 EXOC5 CLSTN2 SASH1 LRBA MTCL2 SEC23A TJP1 ATP6V0A2 TSC22D3 PDLIM5 VCL NFX1 TXNIP CAV1 CLTC SCAMP4 NRDC SLC2A4 ZYX RABGAP1 LUZP1 CEP97 PLIN3 USP10 NACA DDB1 AKAP11 MLIP OSBPL3 ICMT GRIPAP1 AP4B1 SHD GOLGA3 SPTLC1 TBK1 TOLLIP FTSJ1 LAMP1 EPS15L1 NEMP1 PIGU MICALL1 COPRS ALPK3 PML XIRP1 CCDC141 WDR13 C1QBP KIF13B BAG3 NUFIP2 ATP6V1A SH3GLB1 FLNC HCFC1 MRC2 VPS29 VPS8 SCAMP3 TMF1 EHBP1L1 LAMTOR1 EIF2AK4 GCC2 PRRC2A MAP1S ADD1 DNAJA1 SCN4A GBF1 UACA PDLIM4 VAC14 RASA1 BCL2L13 USP4 IST1 CDV3 RABEP2 PXN DCTN2 TFRC FLII USP14 CASP3 BCAR1 OBSCN CAMSAP1 KTN1 GOLGB1 XRN1 CLASP2 LNPEP INF2 NEXN TRPV2 PHLDB1 WASHC2A CCDC9B OSBP NEB ASCC3 TMEM106B LACTB TRIM25 SYNPO2L MTSS2 MYH9 DYNC1LI1 TUBGCP3 BLTP3B CAVIN1 USP5 EIF4B LMBRD2 FAM120A VPS35 EIF4G3 ALDH1A1 PRKAB1 SEC23IP PRRC1 SRPRA UBXN1 RABEP1 EEA1 VSIR PALMD PRUNE2 AGFG1 RETSAT ARFGEF2 OGT NOL3 VCP GNPDA1 VTA1 KIF5B POLR2B DNPEP CALCOCO1 CAPZB SNX12 USP11 UBXN4 SYNC TSC2 SNX18 SIDT2 ITSN2 DCLK1 NFKB2 AGAP3 UBE3A SRI DYNLL1 LRRFIP1 FMNL1 USP47 SVIL GGA1 EXOC2 YBX1 GOLGA5 CEP170 CSRP3 PALLD VTI1A MUSK AARSD1 WBP2 RAPGEF1 EPN1 MYL6B OBSL1 TNNT1 BIRC6 SLC12A4 GPX4 AIMP1 PACSIN2 PALS1 AP2B1 NEK9 TSC1 EIF3L UBAP2 CAD STAM2 RRAGC OSBPL9 PPP1R12A MAP1A DLGAP4 YWHAE EEF2 PDLIM1 HSPB8 EIF3G CDK4 LGALS3 LIMS1 ANXA7 SYNE1 SNX3 DBNL LANCL1 CNOT1 EPRS1 ZZEF1 PLCG1 HOOK3 GSR PLAA HGS MAPK8IP3 IGF2R FCHO2 SACS PDCD5 ANTXR1 GFPT1 PPP1R12B VDAC2 PDCD6IP ARHGEF17 TRIO ARHGEF7 MYOT EEF1E1 UGP2 ATXN2L TRIP11 PTPN23 DOCK7 CSRP1 SH3GL1 CPNE3 KCTD12 ANXA1 TECPR1 YWHAQ ARHGAP24 RUSC2 MYO5A AFAP1L1 RTN4 SNX27 SEC24D RTN2 GOLGA2 SLC38A2 SH3PXD2A FHL3 KLC1 CPD CAP1 ABI2 VPS18 KEAP1 TEX2 CD151 SYNCRIP SPART STIP1 PURB POLR2A SKP1 PGAM5 KLC2 BCAS1 SLC16A1 CRIP2 WNK1 TMT1A IARS1 NAPG EXOC1 ACLY DMPK TSPAN3 BAG2 TRAFD1 PFDN6 BICD2 NCKAP5L TGOLN2 UBA6 ARFGEF1 USO1 AP4E1 CDC37L1 FAT1 MYH3 CAV3 TBC1D17 PHPT1 EIF4G1 GOLGA4 COG5 LRP1 NAV1 DCP2 TRIOBP STAM MMS19 LDB3 FOCAD FKBP15 CKAP5 TRIP6 CACYBP MYO18B VKORC1 MOB4 GSPT1 HCCS YTHDF3 EIF3J RABL6 CAV2 TP53BP1 ALDOA PSMD10 CYLD ECE1 ACBD3 TOM1L2 ZNRD2 ARFGAP1 UPF1 PRRC2C CLIP1 RB1 ARMCX3 CAVIN4 DCTN3 KIAA1217 TMPO MYO18A SLC20A2 STAT3 CHMP5 PGRMC2 TBC1D15 HUWE1 EML4 VPS45 COG3 PIK3R4 PFN2 ABLIM1 SUGT1 PABPC1 IPO7 CSDE1 SBF1 TLN2 CDC37 ESYT1 CACNB1 UBR4 USP15 SEC31A PABPC4 AIMP2 ZFYVE16 FASN CARM1 PSME2 AKAP13 SMAD2 SPAG9 RYR1 GEMIN5 GIT1 DLG1 CPPED1 STIM2 AVEN DGKZ FLNB G3BP1 QARS1 SEC13 MPRIP CNN2 CARS1 RINT1 NFKB1 OTUD4 ZC3HAV1 RAB14 RAB11FIP5 TOM1 FHL1 PSME1 NUMBL TBC1D5 MXRA7 GRB2 EEF1D CNOT12 MYL4 RIOK3 SYNGR2 MPDZ WRNIP1 RAB12 BTF3 CAST SORT1 VPS51 CAVIN2 GPHN CAPRIN1 GPD2 KIF2A UBAP2L DNAJA2 SLC9A7 DDI2 TACC2 FYCO1 PRKAA1 SCYL2 LARP1 HECTD1 RAB5B CLASP1 OGA ATG9A BTF3L4 THADA SLAIN2 BACH1 TBC1D8B

Column: joces-136-261454-TableS5.xlsx-Sheet1-Unnamed_1
Caption: Click here for additional data file
Genes (660): PRKAA1 PFDN5 LIMS1 CNN3 BACH1 NUMBL ZNRD2 SPTAN1 SYNPO2 SAMD4A ASAP1 GOLGA4 ANXA7 TSG101 PPP1R12B WASF2 HBS1L LIMA1 IMPDH2 LANCL1 LARS1 MYH9 FBXO45 RAPH1 MYO18B SEC24C GCN1 PALMD PHKB NMT1 FLNA CYLD NEK9 HSPB8 SKIC3 EXOC1 DIP2C ROCK1 TRIO TMCC3 ACLY SH3PXD2B CAMK2G YWHAQ EFTUD2 MAVS RTN4 RTN2 VPS41 PARP4 USP15 GBF1 DNAJC5 MAP1S TRIM55 TNIP1 IPO4 LMBRD2 OSBPL9 PABPC4 OTUD4 CAPZA2 STING1 KLC1 MSI2 RAD23B EIF2AK4 MAN1B1 ESYT1 CPNE3 CEP170 FLII TRIM25 SMS COG3 DMPK DCTN2 TFG CAMK2D RANBP2 MYPN EEA1 RRM2B AHNAK ZW10 RANBP6 DYNC1I2 VCP LASP1 PDGFRB VPS51 SORBS2 INF2 SLC20A2 GEMIN5 ACOT11 YWHAZ PARD3 RAB1A TSPAN3 ARHGEF2 AUP1 COPS8 ZFYVE16 TPPP3 EHBP1L1 LDLR KIAA0319L CDC16 TBC1D8B ALDH1A1 FAM120A PPP2R3A VAC14 SYAP1 NFKB2 VPS16 PLEKHA6 OBSCN AGPAT1 MAP3K5 SIDT2 TEX264 DHX36 BCAT1 POLR2A PRMT1 EDC4 AP2B1 TRIOBP USP9X OCIAD1 PRKAR2A LARS2 PTK2 EIF5B HSPA8 UBE3B ARFGEF2 RHBDD2 RAB11FIP5 SNX27 EIF4A2 UBL4A GAPVD1 PDLIM3 CAVIN1 YBX3 RALA GPHN ZEB1 UACA G3BP1 VPS29 IGF2R SLC9A9 CAND1 MYO9A SPAG9 MARCKS SH3GLB1 LPP IPO8 STX7 TEX2 DYNC1LI1 BAIAP2 TBC1D17 PRRC2C ATP7A EMD ATP6V1H EEF2 HIP1 SLC38A2 ITGB5 PDCD6IP EXOC4 VPS50 ARL1 NUFIP2 CLINT1 TLN1 FRY NOAZFP FNDC3A ANKRD28 EPS15L1 TACC2 ATG4B PALS1 RAB3GAP2 COPRS TRIM5 UGP2 XPR1 GIGYF2 WASHC2A SYNRG ANXA1 COG5 BAG2 AIMP2 CDC23 ITGA3 STRN4 SEC24D FYCO1 TGOLN2 CTTN CYP27A1 C1QBP UBAP2 RAPGEF1 MYO1E PALLD RELA CHMP5 CCDC6 SGCD PSME1 GOLGA3 TACC1 MOB4 MYL6B PTPN12 EPS15 IST1 RAB6A MAPRE3 SH3GL1 TJP1 SNAP23 TSN COPB2 CNN2 CAST LARP1 RNF213 EXOC5 ABRAXAS2 EPG5 CAD USP5 SNAP29 TMF1 RABGAP1 RFTN1 AP3D1 GCC1 CLSTN2 CIAPIN1 SKP1 NCKAP5L MYCBP2 ZYX TRIP11 TBC1D23 VPS8 SYMPK EXOC3 GAK RNF41 IPO5 LARP4 CDC42EP1 SPTBN1 GOLGA5 MLIP GOPC CEP97 CCDC88A CPD IPO11 NPEPL1 DNAJC13 RABEP1 TBK1 EIF4G1 ATG9A PPP1R12A ABI1 CAMK2B STAT3 FXR2 ARFRP1 MYO18A DOCK9 GOLGA2 ABCD3 MAP4 KLC2 SEC16A SHD ARPP21 CLIP1 CCT8 LDB3 PRDX6 UBXN4 TRPV2 SPART SNX1 YTHDF3 VSIR UBE3A NUBP1 MTCL2 GOLGB1 FASTKD5 SYNCRIP M6PR CLASP2 CLTC DLGAP4 UBAP2L FKBP4 IPO7 CPPED1 RAB5C CD151 STIP1 OSBPL3 EEF1D FKBP15 GCC2 RAB14 PLCE1 XRN1 C1orf198 MPRIP COG4 SLC12A2 TAB2 SEC23IP MAPRE1 RELCH CSDE1 DOCK7 BAG3 AFDN MPDZ PSMB6 EXOC7 ARHGEF10L CAVIN4 NEXN NUDC DYSF VPS26B BCL2L13 DAGLB TOLLIP BLTP3B PRRC1 ASAP3 ANXA11 ATOX1 PDXDC1 CKAP5 MXRA7 RAI14 SNRNP200 ARFGAP2 VTI1B TJP2 AIMP1 ABCE1 PEA15 TENM3 EDC3 NBR1 CAV1 THADA DCLK1 DNAJA2 EPS8 SLC35E1 SNX3 RAB3GAP1 EEF1E1 DCTN3 RNH1 CAVIN2 MAP1A PI4K2A DDB1 EIF3H PSMC2 MICALL1 SMAP2 SEC23B MUSK CALCOCO2 PIK3R4 IQGAP1 GGA1 LRRFIP1 YES1 AJUBA SRI TMEM181 CTNNA1 HGS AGFG1 KIAA1217 SACS VPS18 YWHAG VPS53 PAM ARFGAP1 MTSS2 PFDN6 DAG1 DPYSL2 CAPRIN1 ARHGEF7 SCAMP4 FRMD6 ATP1B4 PDLIM5 ARL6IP5 QARS1 VPS45 LAMTOR1 SNX18 LRP4 CARM1 KANK2 FLNB EZR ITGA7 JAK1 USP10 ATM NSFL1C GNAI3 UBE2O ATXN2L TXLNB ANXA6 SEC23A RAB12 STAM RABL3 XPO7 LGALS3 CALD1 FLNC VIPAS39 MYH8 AAK1 FAM91A1 HECTD1 SEC31A SLC60A2 AKAP1 CRIP2 STRN3 BIRC6 OSBP RNF114 CEP170B IFFO1 CNOT12 VPS52 AHNAK2 HLA-A ANK2 SUGT1 ALDOA SLC2A4 YTHDF2 GLRX3 STAM2 EIF3G SASH1 UNC45B MYL6 PLEKHM2 NACA DYNC1H1 AP4B1 CDC37 GOLGA1 CLASP1 STK10 KLHL30 AARSD1 DNM2 PRMT5 EIF4B POLR2B MYO5A OPTN INPPL1 GFPT1 PALM2AKAP2 PRUNE2 LMAN2 SLAIN2 OBSL1 TSC1 CDC37L1 KANK1 BRK1 WDR59 UTRN REPS1 PPP2CA ATP6V1G1 GDAP2 PLIN3 USP47 TFRC XPO1 PSMD10 CAP2 COPA FASN UBR4 TBC1D15 RABGEF1 HERC4 DNPEP C17orf75 EXOC2 ITSN1 RYR1 AP4M1 TANK HUWE1 ARHGEF6 EPRS1 TRAFD1 ROCK2 AP3B1 TBC1D5 MAP1B VCL SYNE1 MYL4 PML TTC1 RAB7A IKBKB PACSIN2 ITSN2 MON2 MRC2 LNPEP AP1G1 AKAP13 STRAP PPFIBP1 NUP205 ANK3 SMPX EIF3L VTI1A NSF TPCN1 SRPRA EIF3E SRGAP2 ATP6AP1 CDV3 MYOF BICD2 CALCOCO1 ARFGEF1 COPB1 FHL1 SORT1 KTN1 DOCK11 USO1 AP2A1 SEC24B ITGB1 LUZP1 PXN TOM1L2 CNOT1 VPS35 USP8 EIF4G3 CCDC186 DNAJA1 WBP2 ATP6V0A2 FILIP1 NPLOC4 FMNL1 FBXO30 KIF5B SMAD2 NHLRC2 PRR5 PAIP1 SPG11 PSME2 TNS3 CLTB RUFY3 UBASH3B TAGLN2 MAP3K7 PTPN23 DAB2 FYN AP4E1 NRAP CAV3 PHPT1 SEC13 CAP1 GRIPAP1 TAGLN LMO7 CACYBP ITGA6 IARS1 RUFY2 AKAP12 PDLIM4 MAPKAPK2 ACBD3 TM9SF3 ATXN2 STARD13 SCN4A LRP1 SGCG ARHGEF17 SCAMP1 LRBA DST SLC12A4 MAPK8IP3 DMD PRKDC ELOB ALPK3 PRRC2B PEF1 TSC2 DCTN4 GYS1 VPS37A PHLDB1 MYO10 TOM1 DDI2 MACF1 VKORC1 TECPR1 RARS1 PPP6R3

Column: joces-136-261454-TableS1.xlsx-Sheet1-Gene
Caption: Click here for additional data file
Genes (697): ZC3HAV1 MYOT CLINT1 MICALL1 TAGLN ROCK2 SLC38A2 WASF2 C1orf198 KIF2A GFPT1 BIRC6 EEF1D GPX4 STX7 TMCC3 OSBPL3 HOOK3 ASAP3 SNAP29 DDB1 HSPA8 OPTN TBC1D8B ARHGEF17 PFDN6 NEXN KTN1 ANXA7 ATP2B1 SYNE1 TRAF5 PRKAA1 SLC2A4 UNC45A VASP ITGB5 AHNAK2 RINT1 CTNNA1 COG5 CAP2 PCDH7 ZFYVE16 OTUD4 EXOC4 TOLLIP DBNL SPTLC1 CNOT1 CD81 MSI2 IQGAP1 TSG101 LRRFIP1 MYL4 DNAJC13 OGA RB1 LGALS3 CNOT12 EIF4G1 MPDZ KIF5B PLEKHM2 TPPP3 LASP1 PLAA DLGAP4 BCAR1 NFKB2 SGCD FMNL1 LIMS1 EZR TECPR1 TXLNB ZNRD2 EPN1 MPRIP ZYX BCR WRNIP1 ERBIN PALLD SH2B2 DYNC1LI1 ARFGAP2 SEC31A DCTN2 GOPC STARD13 SYNC ACOT11 VCL GNPDA1 GOLGA4 CAV1 DCP2 USP11 CAVIN1 NFKB1 USP5 ALDH1A1 PRAG1 SYNGR2 TFRC LACTB FLNC SNAP23 LANCL1 AGAP3 ANXA1 GIGYF2 PCBP1 FHL3 TBC1D15 TRPV2 KANK2 CHMP5 GBF1 SPART SCAMP1 EIF4G3 SASH1 TBC1D17 CTNNB1 NACA MAPRE1 MAP4 CTTN CCDC141 AHNAK IKBKG VPS26B UBAP2 ARHGEF10L TJP2 UPF1 SCRIB UBA6 MYH3 VTI1A PGAM5 NUMBL NCKAP5L SCN4A SEC16A LSM12 NOL3 DSTN PRUNE2 CEP97 WDR13 CAPZA1 RARS1 CAPZB INPPL1 LDB3 KIAA1217 TRIM25 CDC37L1 SLC9A7 ACTN4 GOLGA5 MRC2 ITSN1 CALU PIGU EPS15 SKP1 EDC4 TXNIP CLASP2 SQSTM1 QARS1 TBCD SNX1 CALCOCO1 EXOC3 TBC1D23 SRI TP53BP1 CTTNBP2NL PXN THADA SPAG9 MAVS USP9X CACNB1 CDV3 AKAP12 DST EHBP1L1 CDC37 SPTBN1 MTCL2 KANK1 ESYT1 STX12 RIOK3 SBF1 CSRP3 ABI2 ARHGEF10 AP4B1 PHLDB1 UBE3C ADD1 MYO18A PLIN3 EPRS1 LARP4 LIMA1 PABPC4 CAV3 STAU1 GGA1 FAM120A SLAIN2 PFN2 ARHGEF6 FTSJ1 PSMD9 KEAP1 CYLD GIT1 CAST PICALM CNN2 EPS8 UBAP2L SEC13 ARPP21 FAT1 B2M EEF1E1 DOCK7 ZZEF1 CARS1 ACLY REEP1 FADS1 PRKDC SNX18 ARMCX3 PMM2 MAPRE3 LUZP1 MXRA7 HUWE1 CLTB SVIL NAPG GRIPAP1 SYNRG GPHN AP3B1 GCC2 DNAJA2 USP4 WNK1 LRP1 SRPRA KLC2 HECTD1 RUFY3 MYH9 BRK1 BACH1 SKIC3 MYH8 FYN EIF3J DCLK1 VCP PVR PDCD6IP CCDC6 PRRC2A RANBP2 PACSIN2 AKAP11 CIAPIN1 XIRP1 PTPN12 TSC2 GEMIN5 DDI2 AP2B1 VAMP5 SMAD2 CPPED1 HSPA12A ANXA11 ATXN10 TJP1 NFX1 UGP2 RAPH1 YES1 PPFIBP1 SCYL2 ATP7A ANXA6 PDLIM1 KCTD12 DMD TMT1A WDR44 ANK2 TNS2 RETSAT KIF1B RAB6A CHRNA1 ITCH CPD HERC2 TSC22D3 SEC23IP RAB11FIP5 TRIOBP PLEKHA6 PRRC2C CPNE3 PALM2AKAP2 FLNB RASA1 VPS35 CNN3 SPTAN1 SYAP1 PEX14 DNMBP ECE1 AGFG1 VPS8 FBXO30 STAM PDLIM3 MYPN WASHC2A AARSD1 RELCH TEX2 MYL6 WBP2 EXOC2 SLC35F6 PDLIM4 BTF3L4 TRIP11 ITGA3 SH3GL1 IPO7 ASCC3 RAB14 NEB INF2 GLRX3 PGRMC2 LPP DAG1 HCCS CCDC9B STIM2 FLNA GOLGB1 SMPX FASN MYO18B VPS29 GAPVD1 GSPT1 APBB2 CKAP5 GOLGA2 GRB2 ABCD3 YBX1 CAD SORT1 GOLGA3 PPP2R3A CTNND1 MYO5A AMPD2 TOM1 RABEP2 TACC2 EPG5 SH3GLB1 VPS18 FILIP1 ABLIM1 FHL1 TSC1 OBSL1 LNPEP PPP1R12A SNX12 RTN2 G3BP1 TMPO NEK9 VBP1 VKORC1 BAG2 BLTP3B USP47 LMBRD2 CASP3 FYCO1 KPNB1 ALDOA DOCK11 KIDINS220 FMN1 AP4E1 TPCN1 NENF TLN1 AVEN FKBP15 MYOF CALD1 CAND1 USP14 PRKAB1 MAP1B OSBPL10 GCN1 SCAMP4 CAVIN2 HGS STAT3 ERBB2 HIP1 DYNLL1 SYNPO2L SLC33A1 DNPEP IST1 UBE3A RAPGEF1 BAIAP2 TENM3 CLASP1 TRIO ITSN2 ITGA6 EPS15L1 C1QBP CLTA PSME1 TAOK2 TLN2 MYL6B TUBGCP3 UACA DBN1 CAMK2G RABL6 FERMT2 OSBP AFDN RUFY1 MAP1A CDC42BPB SLC20A2 FOCAD DLG1 G3BP2 STIM1 ATG9A SLC12A4 POLR2B RTN3 PSME2 SNX27 DCTN3 UBR4 ARFGAP1 TAGLN2 ALPK3 MACF1 NFAT5 SYNCRIP AKAP13 BCAT1 TSPAN3 UBXN4 VTA1 UTRN FADS2 YWHAQ EXOC5 BTF3 FCHO2 VPS51 BICD2 PALS1 CAV2 MTSS2 ABI1 PHPT1 RABEP1 TBK1 TNS3 IMPDH2 RCN1 RFTN1 PALMD USP15 CACYBP EIF3G ROCK1 EXOC7 SACS MARCKS IPO8 IARS1 OBSCN REPS1 PTPN23 LARP1 CRIP2 STAM2 RAI14 ARFGEF1 ACBD5 HSPB8 CEP170 SEC23A SH3PXD2A EIF2AK4 RABGEF1 RRAGC TMF1 BCL2L13 YWHAZ HSPA5 CAMK2D TMEM106B EHBP1 ARHGAP24 USP10 COPRS PPP6R3 EEF2 PEF1 EIF3L VAC14 LDLR VSIR GIT2 TXNRD1 KIF13B PARP4 EML4 HMGCR TRAFD1 EEA1 DYSF TGOLN2 CLTC TANC1 SIDT2 BAG3 ITGB1 USO1 MARS1 DYNC1H1 PURB RNF214 STING1 TRIP6 PTK2 AKAP1 RUSC2 LMO7 LAMTOR1 CAMK2B UBE2O ZW10 RALA VDAC2 RELA PABPC1 ARHGAP39 SLC12A2 ATP6V1A YWHAE GRAMD2B NUFIP2 COG3 STIP1 DGKZ DCAF7 TBC1D5 YTHDF3 ARHGEF7 SUGT1 NEMP1 SPTLC2 CLIP1 TOM1L2 PLCG1 SORBS2 TACC1 OSBPL9 DMPK EXOC1 GSR FLII HCFC1 CAMSAP1 ATP6V0A2 OCIAD1 LAMP1 CARM1 AIMP2 SNTB1 NRDC MYO10 RYR1 RAB12 MLIP CAP1 TFG CSRP1 POLR2A PSMD10 TNS1 MOB4 LRBA UBXN1 RABGAP1 GPD2 CLSTN2 SCAMP3 IGF2R MUSK SEC24D RTN4 OGT NAV3 ACBD3 VPS45 IFIT5 PPP1R18 SLC4A7 IPO5 CDK4 SYNPO2 NAV1 PDCD5 MON2 ICMT BCAS1 TNNT1 MAP1S XRN1 AFAP1L1 MAPK8IP3 MMS19 PRRC1 ANTXR1 SLC16A1 VEZT CAVIN4 RAB5B STK10 PML SNX3 CCDC186 ARFGEF2 PDLIM5 LARS1 CD151 FKBP4 PIK3R4 EIF4B DNAJA1 CCS CSDE1 NRAP CAPRIN1 PPP1R12B KLC1 ANTXR2 SEC24C AIMP1 SHD ATXN2L CACNA1S

Column: joces-136-261454-TableS6.xlsx-Sheet1-Effect_of_AMPK_activation_of_F5Y-GLUT4_unstimulated_proximal_proteome; joces-136-261454-TableS4.xlsx-Sheet1-Unnamed_1
Caption: Click here for additional data file
Genes (832): DYSF CACYBP LIMS1 SYNCRIP RRAGC CSDE1 SASH1 FXR2 SEC16A PDCD5 POLR2B STX5 STARD13 TMF1 VPS37A CLSTN2 DMXL1 EVI5L BAIAP2 GBF1 VPS26B PIK3R4 ZYX RUFY3 STIM2 EZR SYNRG UNC45B RAB6A ATP6AP1 RAPH1 COG4 ITSN2 ZW10 TBK1 ANKRD28 GNAI3 SEC23IP FLNA FHL1 GPSM1 DNAJC13 NOC2L OBSL1 KLC1 AP1G1 TLN1 CDV3 TPPP3 SCAMP4 VIPAS39 WASF2 PPP1R12B STAM VPS45 LDB3 SLC35F6 RRM2B ITGA6 AGPAT1 ATOX1 YWHAQ ATXN2 OPA1 EPS15L1 RAI14 USP9X OBSCN VTI1A CDC16 MSI2 FMNL1 MYPN ZNFX1 CIAPIN1 TM9SF3 PDLIM4 TOLLIP VPS41 IFFO1 KLHL30 CAPZA2 PRR5 SPTAN1 PACSIN2 CDC37 NAT14 AP4M1 ARHGEF7 AKAP8L GYS1 PSMB6 SIDT2 FYN ASAP1 EIF4A2 SCAMP3 ACOT11 DNAJC5 RTN2 SLC35E1 KTN1 PTPN12 HIP1 IRS1 UBL4A ARL6IP5 GOPC TJP1 MAVS TMX1 EXOC2 RALA TANK RNF213 MTSS2 BCAT1 VCP GPHN DCTN3 TOM1L2 MYL6 STIM1 MAP1S TUBGCP3 BAG2 MAPKAPK2 PFDN6 FLNB CARM1 PSMF1 STK10 RAB11FIP5 IGF2R DNM2 EXOC8 PLEKHA3 CD151 COPS5 PFDN2 TEX264 PCBP1 TPD52L2 STING1 EIF5B SEC24C AAK1 LMAN2 ATXN2L NSF MAPK8IP3 SLC9A7 CASP3 MUSK KANK1 MAP1A XPO7 MXRA7 STRN3 YTHDF3 CCDC93 FHL3 STX7 BRK1 PDCD6IP VKORC1 DYNLL1 SACS C1orf198 SNX18 PFDN5 FASN ARPP21 PEX14 TXNIP MYO18B AIMP2 MIOS SEC24D ITGB5 SPTBN1 PARP4 PTK2 GEMIN5 PSME1 DMPK PNPLA6 STK39 ALDH1A1 PRKAG1 SNRNP200 USP11 TECPR1 PRRC2B OTUD4 TTC1 SNAP29 TGOLN2 TNRC6B HBS1L MAPRE1 CSRP1 CDC42EP1 UBE3B SPG11 RAB7A RELCH ITSN1 FYCO1 ATP6V1H WASHC2A AP3B1 CAMK2B PDXDC1 NCSTN NEK9 ANK2 VPS33B SAMD4A HMOX2 SORT1 CLIP1 CAD BAG3 RALB PLIN3 PRUNE2 HACL2 ZFYVE16 RELA RFTN1 EXOC1 EDC4 MPRIP NACA RB1CC1 GFPT1 TACC2 RAD23B COG3 CLINT1 EPRS1 ARHGEF17 FKBP15 DPYSL2 MPDZ EML4 SYNE1 CDC37L1 CNOT12 SMS EIF3E UGP2 UBAP2L EPG5 MRC2 DOCK11 RNF41 LRRFIP1 AGL GDAP2 CAPG SNAP23 UBAP2 TFRC IPO7 HLA-A PRRC1 YBX3 CALCOCO1 ARFGAP1 FKBP4 ADD3 RUFY2 ARHGEF10L PRMT1 SEC24B SCN4A ITGA3 SKP1 IPO5 PALM2AKAP2 HCCS IARS1 RARS1 VPS8 YWHAG PRKAG3 ROCK2 OPTN UTRN CLTB MYH8 AKAP12 NBR1 PLEKHA6 ERBIN NEB LRP1 DYNC1H1 LASP1 RABGEF1 ABCA2 GCC1 SMPX ROCK1 SMPD4 PPP6R3 ATG9A M6PR CCDC141 SRPRA DAGLB CTTN TEX2 EMD AIMP1 LAMP1 EXOC4 PDLIM5 PABPC4 USP5 MYO18A XPO5 EDC3 CTNNB1 LRP4 TRIM55 HUWE1 ATG4B PRRC2C MAP3K5 PHLDB1 IMPDH2 BCAP31 EEF2K NHLRC2 SH3GL1 NUMBL EIF2AK4 G3BP1 SORBS2 ATP6V0A2 FAM120A HERC4 NBAS SPART CDC42 INPPL1 TSPO USP15 DAG1 SEC31A VPS16 CLASP2 ANK3 EPS8 SLC12A2 ANXA1 RANBP2 CRIP2 ATP6V1B2 CLTC GPX4 IQGAP1 SNX27 AFDN SUGT1 CAP1 COPRS KHSRP USP10 SEC23A SH3GLB1 TBC1D17 TMEM33 ATP1B4 PPP2CA AP4B1 FNDC3A LGALS3 SNX1 MYCBP2 YTHDF2 GGA1 RIC8A AKAP13 TSC1 RNH1 ANKRD13A ABI1 MYO9A TRIP11 NUFIP2 COG1 SLC9A9 USP14 BRI3 CYLD DARS1 RAPGEF1 VPS50 ADCY9 SMAD2 GCLM LNPEP EIF3L SVIL AP3D1 TENM3 PRKAR1A KIAA1217 PAIP1 GLRX3 CAPRIN1 IPO11 TAGLN2 NFKB2 HSPA12A USP47 JAK1 INF2 FILIP1 MYO5A PBXIP1 DDB1 COG5 MYH14 NAPG ARMC9 PSMD9 PLCE1 RAB5C DNAJA2 NRAP NUBP1 UBE3A RAB1A OCIAD1 UBR4 GIGYF2 VDAC2 MAP3K7 ANXA7 ALPK3 AJUBA TNNT1 GOLGA3 TARS1 SGCG MAP3K6 SKIC3 USP8 OSBP AGTRAP PDGFRB ARIH1 SPAG9 SLC60A2 COPB1 UBASH3B CHMP5 CARS1 SGCB ZNRD2 TRIM25 NFX1 PPM1G IPO8 PRICKLE2 NPLOC4 TJP2 VPS18 AUP1 CAVIN4 EIF3H PDLIM3 STAT3 CCDC6 CKAP5 RYR1 TMEM115 PFN2 GAK DYNC1I2 ACTN4 CEP97 ACBD3 TFG PML DYRK1A CAST EPS15 YWHAZ OSBPL3 BCR COPS2 PSME2 PRKAA1 PARD3 TAB2 PPFIBP1 AARSD1 RTN4 SRI LIMA1 FLNC ARFGAP2 CDH15 GRIPAP1 TSN LMO7 BIRC6 TOM1 REEP1 SHD GOLGA5 HSPA8 SCD BTF3L4 IKBKB SNX3 REPS1 SLC20A2 PPP2R3A GPD2 TBC1D15 CYP27A1 ASAP3 MAP1B DMD RAB3GAP2 MON2 PRKDC CALCOCO2 TRIM5 BICD2 PEA15 GBE1 RHOA SLAIN2 MAN1B1 VPS35 LEPROT IST1 MYL4 ALDOA CAVIN2 PSMC2 FTSJ1 PLCG1 VPS29 ITGB1 GOLGB1 CTNNA1 IPO9 EHBP1L1 EEF2 NMT1 TMT1A RAB3GAP1 TSG101 SYMPK FAM91A1 DDI2 ATP6V1G1 CLASP1 HLA-B ABRAXAS2 PI4K2A LAMTOR1 ATP7A RALBP1 EIF3G CAV3 TRPV2 STRAP RINT1 PEF1 COPA FAT1 COPE ITGA7 ARHGEF2 USO1 PLPP7 LAMP2 TNIP1 CAPZB FBXO45 TNS3 HECTD1 NSFL1C WBP2 RAB14 GOLGA4 NUDC LMBRD2 DST PANK4 EXOC3 EXOC7 AARS1 AP4E1 PLAA TIA1 XPR1 AGFG1 ARFGEF1 CLCC1 GCN1 ANXA6 CCDC88A NEMP1 HSPA1B MTOR ARL1 TSC2 ANKRD1 TRAFD1 EFTUD2 IPO4 SLC38A2 ARFIP2 WDR91 MAT2A AKAP1 ZEB1 GOLGA1 SLC12A4 FDPS RABL3 ANKS1A CPNE3 CAVIN1 EIF4G1 DCTN4 CNOT1 FASTKD5 UACA KIF13B ARFGEF2 STAM2 OSBPL9 NPC1 ARHGEF6 GOLGA2 CNDP2 MACF1 PHKB CAMK2G ESYT1 EEF1D SLC25A46 CERS2 MOB4 CCT8 C1QBP VPS53 SCAMP1 PSMD10 SEC23B PALLD PRKAR2A LDLR LANCL1 RABEP1 CEP170 DOCK7 COPS8 UBE3C RNF114 TSPAN3 PLEKHM2 MYL6B QARS1 ATP13A1 KLHL41 FXR1 DCLK1 KIF2A CPPED1 VPS52 TMEM181 FBXO30 DAB2 LARP1 ZC3HAV1 TAGLN VCL VAC14 SYNPO2 RAB12 KIF1B DYNC1LI1 TBC1D5 PPP1R12A MYO1E CNN2 PGAM5 ARFGAP3 MYOF BACH1 PTPN23 SGCD UBXN4 SRGAP2 TBC1D8B RHBDD2 LPP EEF1E1 EXOC5 TPCN1 SQSTM1 FAM120B G3BP2 RNF31 MARK3 YME1L1 ELP1 ELOB NOAZFP ANXA11 AP2B1 LUZP1 FLII SMAP2 NEXN MYO10 EIF4B SYAP1 WDR59 HDGF GAPVD1 DHX36 PHPT1 MLIP PRDX6 AHNAK2 VSIR DNAJA1 CAND1 HSPB8 MYH3 ACLY NCKAP5L ARFRP1 POLR2A VPS35L SLC16A1 ABCE1 SLFN5 FRY C17orf75 CEP170B TRIO MYH9 MICAL1 VTI1B TMCC3 LARP4 MAP4 GSPT1 DCTN2 ABCD3 LARS1 TACC1 CD81 YES1 MICALL1 XPO1 XRN1 GEMIN4 CAV1 LARS2 EIF4G3 EEA1 KIF5B COG6 CPD RTN3 TXLNB STIP1 CCDC186 SH3PXD2B CAMK2D MARCKS DIAPH1 RANBP6 SYNJ2 CAP2 PAM HGS BCL2L13 KLC2 MAPRE3 DLGAP4 AP1B1 DOCK9 PXN TMEM126A EIF5 PRMT5 THADA COPB2 FRMD6 BLTP3B PALS1 DSTN DNPEP RABGAP1 VPS51 SLC2A4 DIP2C KANK2 SEC13 KIAA0319L TRIOBP STRN4 DBN1 TBC1D23 MTCL2 GCC2 AHNAK LRBA UBE2O MMS19 WNK1 CNN3 CALD1 ATM PALMD

Column: joces-136-261454-TableS4.xlsx-Sheet1-Unnamed_10
Caption: Click here for additional data file
Genes (159): XIRP1 CHRNA1 PRKAB1 AFAP1L1 RAB5B PRAG1 TXNRD1 KCTD12 CAPZA1 CSRP3 SPTLC1 ANTXR1 CAV2 ARHGEF10 NFKB1 ARHGAP24 WRNIP1 UNC45A SNTB1 SLC33A1 LACTB FERMT2 TSC22D3 OGT ANTXR2 ABLIM1 DCAF7 FADS1 BTF3 PPP1R18 PABPC1 SYNC MARS1 UBXN1 HERC2 TAOK2 PGRMC2 EHBP1 NAV3 SCYL2 TMEM106B ECE1 VASP HMGCR SLC4A7 OSBPL10 IFIT5 ASCC3 NENF ZZEF1 UBA6 ARMCX3 CTNND1 CDK4 CDC42BPB ARHGAP39 SCRIB DCP2 ERBB2 SBF1 FMN1 STX12 HSPA5 USP4 RCN1 CCS PURB EPN1 RIOK3 ATP2B1 RETSAT TANC1 TMPO TBCD CLTA RB1 GRAMD2B SPTLC2 PICALM PMM2 AKAP11 NRDC HOOK3 GRB2 MYOT LSM12 VTA1 FADS2 CCDC9B AMPD2 KPNB1 KIDINS220 ITCH TP53BP1 VBP1 ICMT SYNGR2 DNMBP PIGU RASA1 RNF214 SNX12 CACNA1S CTTNBP2NL CAMSAP1 NFAT5 HCFC1 GIT1 TNS1 ACBD5 VAMP5 TLN2 PDLIM1 PCDH7 BCAR1 GNPDA1 EIF3J SH2B2 CACNB1 STAU1 RUFY1 TRIP6 FOCAD ATP6V1A SH3PXD2A AVEN AGAP3 IKBKG YWHAE PRRC2A VEZT CALU BCAS1 NAV1 RABL6 ABI2 DLG1 YBX1 PVR DGKZ UPF1 KEAP1 ADD1 RUSC2 TNS2 GIT2 B2M WDR13 WDR44 SYNPO2L DBNL ATXN10 RABEP2 NOL3 APBB2 FCHO2 TRAF5 GSR OGA

Column: joces-136-261454-TableS2.xlsx-Sheet1-Gene
Caption: Click here for additional data file
Genes (396): MYPN ALPK3 MAP4 EXOC2 CDC42BPB CLSTN2 MAPRE3 USP9X MACF1 CSDE1 CAV3 PACSIN2 TJP2 YTHDF3 EXOC4 EEA1 IPO7 LACTB RABGEF1 NFAT5 KANK2 HGS CLASP1 LIMA1 CPD VCP MAP1A MARCKS CAPRIN1 LMO7 RFTN1 PRUNE2 TECPR1 PRKAA1 YBX1 TEX2 LARP4 AP3B1 BTF3L4 GEMIN5 SLC20A2 FLNB VPS26B GLRX3 MYO18B ATP6V0A2 DMD STAT3 NOL3 SNX3 ARHGEF7 CALCOCO1 CCDC6 CD81 PRRC2C GBF1 USP10 CYLD BIRC6 ITCH OGT LRBA WASF2 SNAP29 SMAD2 GOPC NACA TFG TACC2 TBC1D17 ZFYVE16 SCRIB BACH1 RANBP2 TNS1 EPS15L1 ZYX PPP1R18 KTN1 TRAFD1 RCN1 EPRS1 LPP SEC24D FAM120A LRRFIP1 CAMK2D SPAG9 G3BP2 GNPDA1 SEC31A GPHN PABPC4 PALM2AKAP2 PICALM VPS35 CAV1 ITGA3 TRIO CIAPIN1 ANXA7 MPRIP FLNC CNOT12 BRK1 FLNA MYO18A OSBPL10 BCR TOM1 FERMT2 WDR13 WDR44 PDLIM4 TNS3 PCDH7 SASH1 INPPL1 GIT2 PPP1R12A MPDZ CTNND1 CAP1 VSIR TOM1L2 IST1 CDV3 RABGAP1 UBAP2 PEF1 CAP2 HSPA5 EZR CKAP5 ACTN4 IQGAP1 ARPP21 ITGB1 YES1 GAPVD1 SPART GOLGB1 KPNB1 STARD13 MLIP RELCH SRI CDC37L1 DSTN UACA WBP2 HSPB8 STAM2 GFPT1 PRKDC TENM3 PSME2 AFDN NEXN AHNAK2 ARHGEF6 SLC4A7 STIM2 ARHGAP24 PLEKHM2 FAT1 DBN1 SLC38A2 PDCD5 ANK2 SLC9A7 GIT1 DST SYNE1 PALLD NEK9 DYNC1LI1 NRDC PDLIM3 ATP7A CTNNB1 SORT1 RABEP2 LDB3 ITSN1 MTSS2 ABI2 CAVIN4 BICD2 SORBS2 PDLIM1 AKAP13 LNPEP HSPA12A ITSN2 ERBB2 LANCL1 CAMK2G CAST PXN CAVIN2 TXNIP TPCN1 ITGA6 AHNAK PSME1 SYNGR2 RAI14 LIMS1 NCKAP5L PVR EIF4B SYNRG VAMP5 ANTXR2 PALS1 DCLK1 SCAMP4 KIF1B ATXN10 LASP1 SEC16A LMBRD2 MYOF TBC1D8B ARFGEF2 CTTN CHMP5 CD151 DDI2 ESYT1 PGAM5 ANXA11 SCAMP1 AKAP1 DNAJA1 TOLLIP IPO5 ANXA6 CLTA BAIAP2 FILIP1 ABI1 OSBPL9 UGP2 FCHO2 PHLDB1 GOLGA2 IARS1 TJP1 CLTC CAND1 RAPH1 SH3GL1 ACBD3 DAG1 CAVIN1 EPS8 PTPN12 PALMD GIGYF2 ATP2B1 EHBP1L1 SEC23IP LRP1 TXNRD1 FKBP15 USP47 ASAP3 EPS15 C1orf198 PTPN23 ARFGAP2 SNX1 TMF1 BAG3 SLC12A4 STAM CAV2 UBE3C FASN SYNCRIP PDLIM5 ATXN2L DOCK11 CRIP2 REPS1 LAMTOR1 RARS1 GRAMD2B TSG101 PCBP1 CPPED1 CALD1 EIF4G1 RRAGC UBE3A SYNPO2 TAGLN DLGAP4 SNAP23 TFRC ACBD5 MAP1B KLC1 PDGFRB SNTB1 ROCK2 RYR1 DNAJC13 SH3PXD2A UTRN SQSTM1 STK10 UBAP2L EPG5 MYO10 TSPAN3 SPTBN1 NENF FHL1 GOLGA4 ARHGEF10 CAMSAP1 DYNLL1 CLINT1 TAGLN2 SLC12A2 LGALS3 MRC2 AKAP12 PRRC1 LUZP1 EDC4 EXOC7 NAV1 GGA1 TSC1 USO1 CALU ZNRD2 PSMD9 PHPT1 AFAP1L1 OBSL1 CARM1 HECTD1 HUWE1 HSPA8 PDCD6IP OBSCN CCDC141 PLIN3 ROCK1 TSC2 AARSD1 EIF3L PPFIBP1 KIF5B ERBIN USP15 AIMP1 FBXO30 PLEKHA6 DYSF NAV3 EIF4G3 MAPK8IP3 BCAT1 BTF3 MYO5A SPTAN1 QARS1 DYNC1H1 WNK1 CLTB LDLR RTN4 STX7 DLG1 NUFIP2 CNN2 EXOC1 HIP1 OTUD4 GCN1 TLN1 CNN3 CTNNA1 GOLGA3 AGFG1 TBC1D5 ARHGEF17 TACC1 SNX27 MOB4
